Paper: PMC7041199 (part 3 of 3)
Source: Rummagene, which extracts columns of genes from supplementary tables. Genes are given as human symbols even where the study used another organism, and not in the table's order.

Column: 12974_2020_1745_MOESM2_ESM.xlsx-hsa-miR-410-3p-Symbol
Caption: Additional file 2
Genes (1178): LMLN, REEP5, HAUS6, KLHL8, PRKCA, CPSF2, SLC33A1, DOK6, CCDC80, APAF1, EPB41L4B, POM121C, BAZ1B, HS3ST3B1, CD200R1, SLC16A4, PCBP2, ZC3H6, LDHAL6B, ZCCHC10, ATP11C, ADAM28, FCRL1, OR10A6, RBM27, GOLM2, CNKSR2, MGA, STIMATE, TBC1D2B, CNTLN, HACD4, C22orf39, ARRDC4, IFNA21, SLC30A1, TMEM65, IL10RB, MOSMO, LCP2, TMEFF2, PCGF5, TMEM59, PLEKHM3, FOXI1, OLIG3, SYNJ2BP, ILDR2, ABHD13, TAPBP, SPRTN, EPM2AIP1, PLPPR4, LANCL3, OLFML1, ACSS3, ZNF70, ZNF529, STXBP5, ADPGK, DGKE, C18orf54, SACS, PNLIPRP3, ZNF730, XAF1, BCAR3, SLC19A2, NOL9, MYEF2, ZNF830, PDCD7, ARK2N, POGLUT3, NRXN3, SNTB2, MOB3B, TMEM26, MALT1, RBM8A, SERPINB2, PPM1L, PLCXD2, EXOC6, CAMKMT, ZNF548, MED12L, TBC1D15, TMEM50B, PTPRB, MOXD1, SH3YL1, VCPIP1, IPO11, XPOT, CDH6, LCORL, SLC16A14, STMP1, RECQL, PTPN20, TSFM, C9orf40, DCAF7, NRG1, CCSER2, INPP4B, BST1, GPR180, HELB, RFX3, EMCN, ARHGAP28, SLC30A9, TSC22D1, NEXMIF, CNKSR3, FAN1, MTAP, NMNAT1, PTPRC, ATP5MC3, PRRG4, PCDHB14, GUCY1A2, TRIM2, OR4F5, APELA, TMEM38B, WWC1, DGKH, YAP1, DMAC1, PTGS2, LECT2, FCHO2, PCMTD1, VCF1, ZNF274, TRIM9, SAMD8, RALA, FHIP2A, UQCRB, MARCKS, PRPF40A, SPTBN1, FGF13, SEM1, ATXN3, CCDC34, UBE2N, UBE2W, TOP2A, INTS6, OPA1, STXBP4, TPGS2, TSPAN13, MDH1B, SLC35E3, USP38, GNAQ, GPATCH2L, DSEL, PCDHA4, SNX31, DNM1L, ZNF248, DENND5B, TENT5A, PTBP2, HNRNPU, HRK, ATP6V1G1, CYLD, REEP3, FGFR1OP2, COG6, MMD, CPNE8, RAB9B, PDSS1, MYO5A, ZNF577, DR1, CDH19, ALDH3A2, ZNF492, TIA1, KRTAP1-5, ANKRD42, PREPL, CCER1, TNPO1, SYNPO2, RSF1, PDGFD, TSHZ2, SLC24A2, TSEN34, FBXO28, NFIA, KLHL4, ELMOD1, AKAP12, SGO1, NABP1, NDST3, TANC1, MAPRE2, NCBP2, TSLIG3B, CHORDC1, SNIP1, TMEM71, CRIM1, EFCAB11, FHL5, TRIM4, FRAS1, ENPP6, ANAPC10, ATP6V1C1, GPALPP1, TMCO1, SMIM14, CHD9, SUZ12, C18orf63, FZD5, HNRNPA0, ACVR1C, ZNF420, KPNA1, RPGR, TMEM35A, CCDC7, C21orf91, PCDHB2, C9, CACNA2D1, BCAS2, ZNF583, DISP2, RMP64, MBD5, SCAMP5, NUP160, MKNK1, ITGB8, MCAM, CEP57, IDE, RCAN3, TRIM65, KATNBL1, UBA6, MCFD2, TXNDC16, FGF7, ZNF621, TRIP10, UBR3, FPGT-TNNI3K, NIBAN1, RBM45, OR2AG1, FTO, PRKG1, SMAD5, TBC1D2, IFT80, RAP2A, CEP76, SNRPD1, ARFGEF3, SNX6, WDR5B, SLC44A5, E2F5, RO60, KCNMB2, H2AZ2, SLC26A7, DACH1, CTNNBIP1, FOXP2, TMPRSS11A, HIVEP2, KIF13A, PCMTD2, ING1, DTD2, UCHL5, DYNC1I1, MPHOSPH10, STC2, TBX22, HSD11B1, ACP1, PARP8, GRIA4, TRERF1, SNRNP48, IL22RA2, TLK1, VEPH1, RNF217, KLRD1, PPP2R5E, ZNF518B, ERC1, SMARCA2, RABEPK, MTDH, ABCA10, ZNF569, LAMP2, NPHP1, RNF138, COBL, ZNF225, ZNF81, GSK3B, TAT, ZNF333, DPYSL2, TANK, DTNA, C3orf80, UFSP2, NOAZFP, GALNT1, NHLH2, PRRC1, TMOD2, PPP1R1C, CD247, ZBED4, BLZF1, SLC25A16, CDADC1, FMR1, DISC1, ZNF660, INTS14, SIK2, DIMT1, MAPK10, IFT54, PLCG2, MACF1, RORA, RNF150, NF1, KCNH1, CGNL1, LSM6, SERTM2, RIMOC1, SKAP2, RASAL2, LRRC2, KCNJ3, NOM1, MAPK1IP1L, NEMP2, CHCHD7, MTX2, CHRNA1, GCNT4, IRF2BP2, MIA3, SIGLEC11, NCOA5, FKBP5, CASK, JADE3, DOP1B, LASP1NB, SMAGP, ANKS4B, CBLB, TSPAN2, TEAD3, SPCS3, KYNU, SLITRK5, PLA2G12B, CTNNA3, KBTBD6, ZNF879, CTC1, ASB7, ZNF888, IFRD1, MAGEE1, CEP128, SNX2, ATP2A2, SLC35B4, WDR26, HHIP, MSL2, FREM3, SH3RF2, COL5A2, ATP8A1, FRRS1L, HDAC8, RPS6KA6, KCNG4, GPRIN3, B3GLCT, HIKESHI, CACNA1G, ZNF649, RPS6KA5, MANEA, SCN3A, C1GALT1, RAB18, LUZP2, ZFHX4, ZNF627, ALDH6A1, EXOC8, ZBTB41, MCTP1, PIAS2, UPRT, CDK14, GPCPD1, STRN, CEACAM8, IRAK2, TM4SF18, ZNF484, FAM9C, NOPCHAP1, EPHA5, SFMBT2, PAPPA, IRS2, HLTF, NKD1, OR10A2, PSME1, CEP43, SEC61A2, OR7C1, HAPLN1, BORA, PMEPA1, H2BW2, LCOR, SEC23IP, HOMER1, MTRR, SLC6A6, NSA2, CPEB3, ZNF566, PDPK1, PRDM11, ZC2HC1C, MBNL3, PAQR3, SH3D19, PPP3CA, PRKAR2B, SCARB2, ZNF678, HERC4, TTC21B, PRRX1, OR4F17, OR51E2, HAPSTR1, HFE, FAM111A, FAM217B, NCK1, SHROOM4, PRKD1, ACOX3, KIAA1958, HNRNPA2B1, SFRP4, ZNF704, YIPF6, SLC35G2, ITPRIPL2, TM9SF3, ANKRD36C, C9orf85, MAP2, CEP97, TRMT11, PARVB, SMC5, ZFHX3, AGBL1, TPR, API5, TRMT9B, SIM1, ATP11B, ELF2, MAML2, LRRC70, FAR2, PLEKHF2, CHPT1, MEI4, IL12A, RAI1, RNF144B, BMS1, DAZL, ARHGAP5, RBMS2, KLHL6, MAP4K5, MXRA5, ZNF124, UACA, GDAP2, TM2D2, PRR23B, MTMR10, HCN1, USP53, GFOD1, LIN7A, ADGRL2, RGS4, KRAS, CARD8, LIN54, PSMC6, NEBL, EXOSC9, PBRM1, STPG2, FARP1, TCAIM, SNX18, SAA2, GOLGA8N, TMEM86A, RANBP17, DCLRE1A, SGPP1, NETO1, OR2M3, SUPT3H, MSS51, MIMS1, CYB5R4, PPP1R3E, PLXNA2, OR4K13, SEL1L3, METTL21A, COBLL1, TIPARP, STX11, ELP2, RAB4A, HBS1L, PCDH19, TRIM63, PHF20L1, TMEM14A, GTF2H2C, SPATA18, FZD3, BNIP2, MAP1LC3C, TNFSF11, PAH, CEP19, ENOX1, FAM13A, SLC25A36, FAM76B, GFM1, PBOV1, SLC35H1, SRSF11, RWDD2A, PIGK, NUDT15, MAL2, MTMR6, LRRC59, NFE2L2, DGKQ, MASP1, MAFG, CD38, CMC1, CCNC, TBR1, KIAA1586, MMP8, MAGEB18, SLK, FBXO34, PBX3, MEIOC, GYG1, BICC1, SPPL3, SOCS5, FGF9, NWD2, PSMD5, BRWD3, OR5H14, THAP1, RGS18, AFF2, RIMKLB, KCNJ10, ZEB2, INMT, MTHFD1, SCAI, CALN1, XIAP, MMAA, ICE1, GRHL3, PDE10A, PLCXD3, NALCN, MYRIP, TP53INP1, CDK1, TNFRSF10D, PSD3, C5orf63, TDRD6, UGT1A7, MFSD8, LARP4, TNFRSF11A, COL17A1, PTX3, MSR1, ENDOD1, NAPG, SPDYE1, PHYHIPL, GLCE, ULK1, NTN4, RAB30, ARMCX4, POLR2M, ASCC3, MBLAC2, ARHGEF38, TTC39B, OR2H1, SNX25, CYP19A1, CNTRL, LPCAT2, CLCA2, DNAJC2, CARD6, RBM25, TAF1, FCRLA, ZBED6, SLC39A10, ZBTB11, BRI3BP, ASAP2, SLC39A6, TUBB3, ANGPT1, DHX40, NBN, ZNF24, CREBZF, C3orf70, CECR2, AQP4, HSPA4L, SLC31A1, LDLRAD4, PNPLA8, ZNF14, EIF2B5, PDE8A, PUS7L, CEP57L1, TRIM36, CXCL12, RRP15, TMEM106B, PLPP5, SEPSECS, CEP290, SLCO5A1, HOOK3, ZPLD1, YWHAG, PRKG2, ALG10B, UTY, FAM149A, ADAM9, MPHOSPH8, RAPGEF2, NDNF, RALGAPA1, WASHC2A, AGTR1, LSAMP, FHIP1A, AIRIM, SOWAHA, SLC25A42, DLG1, REEP1, ZNF608, LRRTM4, MSI2, CBX8, ZC3H12C, CDV3, OR2H2, RBFOX2, FOXJ2, VPS13C, PSG1, C2CD5, PPP4R2, DCN, SANBR, OTULINL, PPP1R12B, RUNDC3B, EHHADH, THUMPD3, KDM7A, RCHY1, CREBL2, RPE, SAMSN1, CCDC90B, ACADSB, PTK7, SLC2A13, TXNL4B, WDR7, ZNF2, SLC49A4, PHTF2, PLEKHG1, USP33, PCDHGA5, ZNF823, ARHGAP29, PRKAA2, SLC25A24, PRG4, ZNF85, RFK, CFL2, TERB2, TM4SF1, SPRED1, ATP5IF1, ZBTB6, C18orf32, PNMA2, ADAM10, TPMT, COL4A4, FRG2B, FOXF1, ZNF318, ELP4, GABRG3, MATCAP2, GNAI3, ZFAND5, OR10Z1, NFIB, HDIP1, SCN2A, PRKAA1, KRTAP4-9, ANKRD12, SLITRK4, TUSC3, SLC35G1, DNAJC10, USP13, MAPK8, HDAC2, CRISPLD1, QSER1, UNC5C, ATG4A, MFSD1, TEAD1, PCDHGA11, OR5M1, BCLAF1, GXYLT2, KDM4C, SLC30A5, RPS6KB1, TRIM51, SRSF2, AFF1, PURA, OR10G7, CNR1, CLK4, SIAE, RPL37, APCDD1, TRAPPC11, ALG14, UGT2B4, ST8SIA2, ARL1, S1PR2, GABRA2, PCDHB16, XRN1, CEP152, ARIH1, DACH2, RPS24, HECW1, PDLIM5, PPIL4, GNG12, PDE12, AGO3, PWWP3B, POC1B-GALNT4, CACNB4, ZNF431, SEZ6L, FRMD3, HMGB1, TIGAR, PRXL2C, AQP9, GABRP, ZNF37A, RBM12, RNMT, SLC8A1, JAG1, PYGO1, IL6ST, RB1CC1, RHOT1, ADAT2, ZNF384, LSM8, LRRC7, RDH10, RAB21, EBF2, PGM2L1, YWHAQ, EXD1, TCF12, ANKRD36B, CHEK1, ZNF880, CALHM5, FBXL3, RAB8B, NT5DC3, MTMR1, HMSD, PALLD, LRRC58, LNPEP, C10orf53, ACTR10, SLC26A4, MIER1, COX7C, MEIS2, USP15, COL8A1, TNNI1, HECTD2, WNT7B, DPY19L4, THRAP3, UNC5D, MYO9A, CFLAR, ZBTB26, TMPRSS11D, MSTN, RC3H2, KAT6A, ZNF71, EYA3, PHF3, RBM17, DNM3, ARMC10, FBXO30, KBTBD8, SLC6A2, LMO7, KCNE3, NDST1, APOL6, NFKBIZ, SYT15, MN1, FGF12, SLC9A7, NPFFR1, RMI1, CHML, EPM2A, GFPT1, POM121, CALU, TTC19, TZMP1, AKAP5, CARF, LEFTY2, BLTP3B, ETV5, JADE1, GLS, RORB, PPFIBP1, CXADR, ZNG1A, EP400, ZNF568, ZNF770, SEMA4D, BAZ2B, PHKB, NUDT21, LMO3, RAI14, MTCL3, TM4SF20, RASGRP1, FLRT2, TMEM242, SPDYE3, NDFIP2, IWS1, SP1, ETV1, PHC3, RNF149, GAB1, CPSF6, RAB27B, ZNF519, USP46, ASAH2B, LRRC55, SMCHD1, FOXA1, SLC1A2, PLCL1, WSB1, ARFGEF1, KSR2, TSPYL5, SULT1B1, UFM1, TMEM170B, ZNF697, SMAD2, POLK, PSG7, TLR8, ARL13B, HDGFL3, KRT80, SLCO1C1, STAU2, TTC33, SPDYE5, KANSL2, OR5H1, SEC23A, MED13L, C11orf87, EOGT, TMEM200C, EPS8, RIGI, UMPS, SLC36A3, MAP9, MAN1C1, ZNF570, ZNF200, FAM227A, PPM1A, PCDH8, PDE4D, ANXA11, ZBTB34, SERAC1, WDR12, METAP1, WASHC2C, CNOT6L, SV2C, NAP1L1, MACIR, NTRK3, ZNF681, OR4K2, ASAH2, IL1RAP, FMN1, SLC15A2, TRIM23, SVEP1, TMEM181, IQGAP1, CLTC, RTRAF, PRDM5, MGAT4C, CHN2, FBXL20, PCDH9, SLC4A7, OGFRL1, DIPK2A, CYP3A7, VAT1L, KIAA0408, EIF2B3, CDH11, COL4A3, YIPF4, KNG1, ATRX, MPZL2, STX7, ASB15, SOX5, AKR1C2, PPEF2, LNX2, HTR2C, ZBTB5, RBL2, ARFIP1, CCDC186, ARID2, ADAMTS9, MBTPS2, CNEP1R1, NUP155, TMEM245, FPR2, BTG1, ZNF772, HS3ST1, IRS1, PCBD2, GTF2A1, ZNF780A, FER, DIXDC1, MAP1B, CPEB4, CHD7, CFAP65, MGP, SECISBP2L, SMIM10L1, TSNAX, MSX2, CXCL14, LDHA, HMGA2, NRP1, SCAMP1, CCDC102B, CFAP97, ZNF813, OPTN, MOB1B, SLC16A10, LRRC8E, ABI2, FBXO3, FRG2, FSHB, AP1M1, SLC47A2, GALNT4, SEC62, FGF2, IMPACT, PDE3A, PTGFRN, CSNK1A1, IMPG2, NTRK2, CLEC6A, PDXDC1, CSDE1, G2E3, FRG2C, CPD, ZNF585A, LRCH3, ABCA1, CEP89, FBXO48, DNAL1, ANKRD29, TCF24, CELF2, PPIP5K2, SLC26A3, DCDC2, TTYH3, CNTN4, KCNS2, CCSAP, SF3A1, ZBTB44, MATR3, SCN9A, TTC28, ANGPTL3, TOGARAM2, HSDL1, RPS6KC1, TPD52, ZBTB20, CEP135, CBX4, PI15, PLS3, LNPK, COPS7B, KPNA5, RREB1, EEF1AKMT2, SPDYE16, TMEM33, JAKMIP2, MET, RABGGTB, ARHGEF25, DOCK9, GFRA1, COL3A1, VSTM4
